Paper: PMC13661806
Source: Rummagene, which extracts columns of genes from supplementary tables. Genes are given as human symbols even where the study used another organism, and not in the table's order.

Column: Table1.xlsx-Circadian_Rhythms-symbol
Genes (1703): SIX2, COPA, OSBP, DISC1, CA6, SLC12A4, TACR1, TRAF2, KCND2, PTGR2, HLA-DRB1, DLL1, DUSP6, RGR, STAG2, EFTUD2, FOXF1, GCG, GJA1, HSP90B1, ETS1, VIPR2, NR3C1, EIF3B, TNPO1, AKR1B1, NMU, UTS2, AVPR1B, CD79A, VCP, CYP3A4, ABCC4, RRH, DNAJC2, CST3, SCN4A, CEBPB, GNA11, CACNA1G, SREBF1, TPTEP2-CSNK1E, RPL3, NPHP1, GNRHR, ZPBP2, PIAS1, OPRM1, NPY5R, HNRNPL, SLC43A2, EXD3, BHLHE41, TGFBI, ATF5, DDB1, TOX3, SLC6A1, PTGDR, ACTN4, FCGRT, DENND2D, FOS, INHBE, CAVIN2, CEBPE, APOA1, CSNK1D, TYMS, SPP1, G6PC1, CYP11A1, IL18R1, NPL, TH, STAR, SDHA, MMP1, TGFB1, SLC30A1, CARM1, ADORA2B, UCP2, SLC39A12, TBL3, TIMP3, MTTP, CDK5, KCNV1, MPO, FADS1, SLC5A1, FERD3L, BATF3, DUSP19, TRPV5, ST3GAL1, HCRT, ANG, HADHA, GSK3A, IL2RB, PDK4, IGF1, RAB3A, HTR2B, MMP9, TIPIN, ADCYAP1R1, LEP, PAX6, CSTA, ADRA2A, POPDC1, SLC17A5, PTPRN, RBM4, PIK3C2A, MADD, EPB41, IL2, VAMP3, CD248, HTR2A, SNRPC, GCH1, LMOD1, PRKG1, PDE4D, XBP1, SERPINE1, MKI67, ANXA1, HNMT, FGA, TKT, RPL39, TFPI, NFE2, CALB1, GPBAR1, RFX4, PEBP1, CPNE8, ITPK1, F5, ZNRD2, OPN3, VRK3, GNS, VDAC1, AMH, ADIPOQ, PLEC, ALB, COL18A1, PPARD, EIF2B2, ALAS1, PER2, SRD5A1, ACP3, PTK2, BRMS1, IL13, ARL4A, KDM2A, ANKS1B, LRRC17, FAM167A, NTRK2, BIRC5, CLDN4, ZCCHC2, HTR7, AMY1A, MAPK14, ID4, MCM3, PCCB, RFTN2, HERC2, INSL6, ADH7, GMNN, GH1, CNR1, SFPQ, TNFRSF11B, GLIS3, TCAP, YWHAH, F2, ZNF423, RBP4, NGFR, BSX, OPN4, EXOSC5, TELO2, NOS1, HTR6, PSMC6, SLC2A1, SSH3, KDM2B, TLK2, PASD1, IL6, ADRB3, RAD21, CCNB1, NMUR1, DAXX, CEBPA, GNAI3, JAK2, PPP2R5D, PDIA2, ITGAV, OXT, DRG2, AURKAIP1, CP, DST, FOXA2, CYP2D6, IDH1, PRKAA2, ATF4, S100B, FBXO31, TUG1, GRIK1, FBXW7, LPAR1, KCNMA1, TP53, ARMC10, GNAL, MYBPC3, SENP1, PTH2R, OPA1, FKBP1B, CD81, SIX1, FLNA, HRH3, KAT8, XPA, NOL4, ESR2, APLN, NCAM1, NEIL1, CDC73, NCOR2, DNAH8, TAF1, SLC6A2, CCL17, PRKD3, SART1, SETX, KCNG2, VCAM1, MSN, NAMPT, SRC, PCSK9, MMP2, CTSB, APC, MTHFR, SPTY2D1, TRPV1, GAPVD1, ERI1, CCAR2, PPARGC1A, TINF2, CRIPTO, PRPF3, GAST, ATOH7, CRELD1, RAE1, ZBTB20, HIF1A, GAS1, PFAS, RNF19A, COQ10B, TAGLN2, RNF103, CPT1A, LIPE, BLZF1, CDK1, AFP, CIRBP, PAX8, PEPD, ALG10B, CRY1, PTGER1, SPR, LTF, KLK3, KDM8, GCK, STX4, PDGFB, SLC7A3, CCR5, AFF2, PDE6B, YWHAZ, ADCY1, TMPO, GDF15, PROKR1, ALPP, RPS27A, CD40, HSD17B8, NPY4R, ARID1A, FBXL13, EIF4EBP1, PMCH, RORB, RCE1, PIK3R1, JUN, RNPC3, DRD1, TPH2, CS, PCNA, PSEN1, NFE2L2, CIMIP2A, APLNR, MEIS1, IL18, MERTK, CSNK1A1, COPS6, GZMB, PTGFR, SLC1A2, PRSS2, NTS, PF4, EGR1, JUNB, MCCC2, CCR2, ETAA1, HMGA1, YTHDF2, S100A1, CHD8, TRAT1, KCNK18, CREB3L1, SELL, HNRNPR, DLX5, PSMD11, KCNQ1, KRAS, NFATC2, TET2, CGB5, RBCK1, ANKIB1, TPT1, IRX1, NPPC, TSC2, ATM, GFRAL, INPP5D, OPCML, GNAO1, CFAP65, ASCL1, SIX3, KAT5, VAPB, GJE1, SKP2, HBA1, KDM5A, PTPRT, CSN2, MMADHC, KLF9, NMBR, PEA15, RASSF8, TF, PDE8B, RNASEL, TGFA, PPP5C, PDE5A, NCOA3, CMKLR1, PCCA, ARR3, HLF, ASS1, BLNK, ANP32A, NAGLU, EDN1, TEF, GALNS, SCGB1A1, COPS8, BECN1, OPN1LW, YWHAE, LMAN1, YLPM1, VTN, LIMK1, UCHL5, ICAM1, CREBBP, WEE1, CDKN1B, IFNAR2, ADGRB3, DSCAM, CYP8B1, NAALADL2, KIF15, MYH14, UBE2O, SLC17A8, HIKESHI, LRPPRC, CRHR1, ABCB7, NODAL, MYCBP2, TXNDC9, IGFBP3, FKBP11, GDNF, MC3R, F7, ADD1, MSMB, UBE2B, NMNAT1, SERPINA1, MYC, CHEK2, HNRNPD, NMUR2, IGF2R, OPHN1, ATP10B, NPM1, IL1A, IL6R, AANAT, LBX1, SAG, AQP5, CCL5, FBXW11, SCAMP2, CD47, PRMT5, TRNT1, MAGED1, CDKN3, CXCL5, SMCR8, HTT, PKM, CDKN1A, RDX, SF3B1, NR1I2, ACSF3, ATP5F1D, MAP7D1, ADCYAP1, CA14, FCF1, TYR, PTX3, KMT2D, SPSB1, PDPK1, PCNX3, YWHAB, NFKBIA, PRSS8, USP46, BOLA3, LSM12, NALF1, NPY, CTSL, GLUL, NPAS2, PRKN, SYNCRIP, CALB2, NME2, KLF10, PRMT1, KMT5B, ADGRF1, FASN, GAPDH, RORA, PHLPP1, GPD1, PIK3CG, MT3, GRIK2, FDFT1, SMCHD1, MBD5, GHRL, HSPA4, GHRHR, IDS, MYBL2, DICER1, RGS20, FRMD8, RTN2, RORC, ATP1A2, CPNE9, TBXT, VPS35, DBP, FHL5, DISP1, PPP4C, PI4KA, CETP, SF3A3, PRL, KIAA1549L, TRIP13, SNRNP200, RAN, GSTP1, SI, CHRNB2, PAH, HNRNPH3, TBL1XR1, ST3GAL3, SPTSSB, SMC1A, FBXL15, SCN11A, CCL2, CYP11B2, ING3, NASP, SULT2A1, APOH, ENO2, USP9X, NOS3, CD9, PIWIL2, MAT1A, IPO4, DEFB1, THBS1, PEX1, DNAJC16, AKAP9, EYA1, PIGA, SYP, TPCN1, DRD4, CNR2, PPP2R5E, DLK1, KNG1, POLR2J, LIPC, CYP17A1, TNFRSF1B, CANX, TOP2A, DYRK1A, CTSD, GNL3, GRM8, COX11, PLIN1, BRCA2, BMAL1, KLF15, NFE2L1, APOB, BRMS1L, MDM2, DIRAS3, GSR, FBN1, SETD2, FANCM, MYRIP, MUS81, SFTPB, P4HB, ATF1, TIMELESS, LEMD2, PDC, CRH, NCOR1, CXCL1, MYLK, COMT, CD84, HSPD1, STXBP1, TSHR, SP1, HTR1A, HOMER1, RGS6, FOXO1, XK, ADORA2A, UBQLN4, ARRB1, ADAMTS7, FN1, ID2, MAP2K7, NRG1, BLK, RASA4, TSPO, EEA1, MAP1LC3A, UMOD, RND3, HNRNPA3, RBX1, HNRNPA2B1, EPAS1, CCL11, AOC1, ZNF211, IL5, A2M, NBPF14, LRRN3, IRS2, RASA4B, ATF3, RNF157, MPPED2, LBR, MAPK10, MREG, GPR176, CEBPG, AR, PRKDC, FOSB, CSF3, PLAT, EPX, TGIF1, PYY, FANCE, GLI2, TRPV6, IMPDH2, USP38, PRKCB, FKBP5, UCP1, OR4F16, RPS6KA1, NMD3, SFTPD, CDC25A, ALG1, LOXL3, NQO2, PPP2CB, SACK1B, SERPINA7, WNT10A, TARS2, IGF2, TSHB, HSP90AA1, ABCC2, MLN, LRWD1, CRP, SSPN, ERC2, EZR, NR6A1, ST8SIA2, CYP20A1, HBB, CALCA, MTNR1B, PDE4A, TOP3A, GNB2, USP2, IGFBP7, GRM5, HNRNPH2, RABEP2, ORAI2, NECTIN1, GHRH, NMS, SIAH2, UBQLN2, RPS3, GFAP, CTNNB1, RYR2, BMAL2, CALR, PPP1R21, MSH6, CCT8, SLC2A6, NR1D2, ZNF76, SCT, RAI1, PACS1, CLCNKB, PGK1, MFSD2B, OPRL1, FAT1, ILRUN, UGP2, ERBB2, MLIP, HCN2, PRKRIP1, EPO, SUZ12, PRKCG, RASD1, ATP5F1A, RELA, NCOA7, GPT, TRIP12, ARX, GFPT2, XKR6, ESR1, TXNDC2, YWHAQ, NKX2-1, ADM, KHK, NMB, MANBA, BSCL2, SMN2, PIGK, DDAH1, MAPK1, SEC23IP, OR10R2, PPM1L, CDKN2A, SPCS3, VRK2, NAT2, CTCF, LMNA, LCORL, FABP7, GRP, NOX4, PROK2, ARHGAP15, ERN1, IL1RN, MAOB, AGTR1, TBXA2R, ELF3, OPN5, ANKRD44, RS1, NPY1R, TDO2, AHCY, FGF2, STIL, C19orf12, PPP2R1B, HNRNPU, REN, MTA1, ADIPOR2, IFT54, AQP3, TAT, ACACB, HRAS, HEBP1, SIRT1, RGS16, SPRN, SLC8A2, FST, MT1F, RANBP2, CTSH, AMY1B, ODC1, MRTFA, PML, DOCK4, CIDEC, SORCS1, GRK4, FGF8, ME1, CAD, CHRNA4, COMP, PPAT, MAGEL2, MAP9, NFILZ, OPRK1, SNRPN, BOLL, CELF2, CAT, COPS2, VWF, TAC1, PROX1, ADK, RGS8, PRRT1, IRF4, MEF2A, NPY2R, SLC22A8, CHI3L1, HSPG2, INSR, SELE, PPARA, ROBO2, LIN28A, BBOX1, BAX, GAD2, ZNF174, CDC14C, ZNF346, NRXN1, ADCY8, QRFP, HCRTR1, PRNP, GTF2IRD1, PRKACA, ATF7, CRYGD, CX3CR1, SMIM40, RAX, CCS, TXN, ID1, ALDOA, ACTN1, KMT2A, MDH2, TARDBP, LHCGR, CDON, SOD1, EIF1AD, PTGER3, RCVRN, PELI2, NPAS3, BICC1, CLCN6, USP7, DHCR7, SYCP2, GHR, LOC124902694, EZH2, CHGB, IAPP, RNASE3, PPARG, OGFR, SFN, AHNAK, TWIST2, DOK7, CSE1L, CTSS, GRN, ISG15, OGG1, HAT1, PSMB1, HTR5A, SLC5A2, NR1H2, GLUD1, ECE1, VEGFA, CYP7A1, SDHD, TFEB, HSD17B4, DIO1, SCN5A, HMOX1, CAMK2D, CREB3, YY1, CCK, KCTD8, BARHL2, FXN, HK1, ITGA2B, ADRB2, PLK4, KRIT1, SRRD, CYP1A2, CCL4, ALPK1, CSF2, ACE, DYNC1H1, DDOST, BRWD1, SYVN1, HID1, SNAI1, QDPR, CLSPN, GPR50, TXK, HAMP, RELB, PTS, PTCH1, HLA-G, BTBD9, HABP2, OXTR, CCNE1, OR2W1, BMP2, ENPP1, GLMP, SULT1A1, CCND1, CYP2C19, SUV39H1, HPGDS, GRIN2A, NONO, GNAQ, RHOD, HNF4A, SLC24A3, CTNS, LAMP2, TCN1, PEPC, AMY1C, QTMAN, RETN, PSEN2, IL7, NUP98, DYRK1B, RAB5B, SYT10, CYP21A2, GUCY2C, MARS1, P2RX7, SMAD3, TAF11, MAT2A, ACYP2, MT2A, ACACA, PTGDS, BRINP1, NALCN, CD36, C1QBP, PTGS2, PSME1, DLGAP1, HDAC1, GNRH2, FBP1, PTPRN2, POU1F1, TPO, TLN1, KRT17, EPC2, ANGPTL8, LCN2, PDE1B, ANP32E, MCCC1, ADCY10, CASP8, FANCL, NEDD4L, PDE2A, KCNJ1, MAGEC2, SIRT6, CORT, MLH3, SEC16A, DUSP8, THBD, HSPE1, PHACTR1, SULT1A3, ITGB1, SGCB, HADHB, SIN3A, GATA4, APRT, HFE, SLC26A5, ARHGEF5, PNPLA3, KCNH7, CAVIN3, CTXN3, RAPGEF3, PLA2G7, TRPV4, TANC2, RGSL1, GRK1, FBP2, TREM2, CAMK1, CSNK2A1, MAOA, NDN, CARTPT, PER1, MTNR1A, CHRM3, ATF6, SOCS1, VPS4A, PSMC5, TNRC6A, SIK3, PRDX6, RAC1, WNK1, MAPT, SCYL2, GIPR, CHEK1, CRB2, RPA2, PSMD3, MIP, CHRNA9, MED1, AKAP13, ADCY5, PANK2, FOXL1, MLEC, SLC6A3, PDIA6, GPI, IRF2BP2, CPSF6, CDH13, CSNK2A2, BAZ1B, CCT2, FBXO34, DDC, TGFB2, HSD17B10, ZNF44, SPSB4, ATR, SEPTIN7, GABRG2, SHH, PRKD1, GABBR2, TAC3, TMEM151A, APH1A, EGR3, HCFC1, SLC41A1, ACADS, VGF, PRDX2, COL2A1, LPA, IL1RAPL1, DHFR, EXOSC2, CYP2A6, SMC3, CREB3L3, SOS1, EIF4G1, VTA1, ATG7, ATP7B, MAX, AQP2, HSD11B1, PAICS, HMGCR, EIF3E, PEX14, PLAU, SPDEF, SLC7A2, DUSP1, BDNF, SAA4, CUL1, WDCP, NCOA2, JUND, EMD, CES1, UBA1, ANKK1, BACE1, CSMD1, CD180, NPFF, SF3B2, EHMT2, GALP, CCKBR, P2RX4, ORMDL3, ALDH6A1, FGF19, PAFAH1B1, ATG14, BTRC, PLCH1, GABBR1, GNAI2, PSMD2, PSPC1, INS, HSPA8, NRIP1, IL10, MAGEC1, HRH1, GNRH1, UCP3, SERPINC1, GSN, GAL, RNF10, TLR4, ENOX2, DPYD, SLC12A2, NOTCH1, WDR5, H1-5, MFSD2A, MBL2, HSPA5, POMC, NBL1, CRY2, HSPA1A, PPP1CA, STAT3, CYP3A5, MC4R, THRAP3, SKP1, SFMBT1, GRIN1, ADRA1A, GUCA2B, MAPK9, GIP, MSRA, THPO, F3, DPP4, ADRA2C, INHBC, BHLHE40, PENK, TSC22D3, SHBG, BRF1, DCLK1, NTM, AVPR2, NRARP, FAS, CIPC, TNFSF11, NCK2, FGFR1, IL4, RBM4B, ENG, TTF2, PSMD1, RPE65, HTR2C, UBA52, HSF1, BLTP3A, SERPINA6, SCN9A, RALY, ITLN1, DHX9, CAND1, IFNAR1, NGF, PSMC4, MPRIP, PPBP, TRH, GLDC, FLNC, SLC32A1, NR1H3, GJC1, CCNA2, SFTPC, MYL5, SLC6A4, NFKB1, CPLX4, CACNA1A, PTH, ENHO, ELANE, CKAP4, NPPA, RPS19, FHIT, RNASEH2C, APMAP, COX7B, WAPL, SLC25A17, SYNE2, RPRD2, VIP, GC, AK5, AGRP, ATP10A, FTL, SERPINA3, PPP2CA, ESRRB, PRKAA1, NFIL3, GRM1, RRAS2, LGALS3, CXCL8, MIF, ENO1, CYP19A1, GRM7, ADSL, DIO2, FGFR2, KCNA2, GGT1, ADRA1B, CACNA1B, ELK1, TRIM28, RHO, PRR14L, PPP1CB, MEF2C, HNRNPA1, PSME2, DRD5, TFF2, FNDC5, EXOSC3, EEF2, SUGP1, URGCP, STAB1, G6PD, GUSB, AVP, SAMD11, TRPM4, CREB1, PRKCZ, PSMC2, YIF1A, HORMAD1, SEC11C, MIDEAS, POF1B, SLC6A19, CIART, AMBP, UBE3A, ZNF662, BEST1, ZNF75D, B2M, MMP3, CBLB, PER3, CREM, HK2, CLN5, RPS6, HUWE1, MEN1, NFASC, MMP8, RACK1, BMP6, DIO3, SEC13, TIMP1, DENND1A, LOC128092250, PAX4, ALDH5A1, CCL13, NR1D1, FBXL17, CTBP2, PRKCD, PPOX, ADORA1, S100A6, MGP, FGF23, RPL36, SST, PPP1CC, AADAC, USP30, GNB3, GBA1, CSNK1A1L, TWIST1, MECP2, METTL3, GHSR, CAPZB, H2BC11, ATXN2, GNB4, RAB27A, IMMT, UBXN11, BTBD10, IRS1, GRIA3, GLO1, EPOR, SCYL1, MASP2, NR4A1, FBXL3, P2RX6, TNRC6B, ABCB1, CLOCK, ITGB3, APP, USF1, PURA, HNF1A, PIWIL1, AVPR1A, BTC, C3orf70, NOCT, GNAS, COG2, ID3, HES1, GABRA6, MATR3, CSNK2B, CGA, APOE, MYOD1, CHRNA2, UNC5D, IL11, HS3ST2, CDH1, FOXH1, RPSA, RIPOR2, KAT2B, EIF2AK3, SLC16A2, FEN1, ZFHX3, PATJ, CSNK1G2, TRAPPC9, TDRKH, TPH1, CASR, TOP1, PPP2R1A, CNTN2, HNRNPK, PTMA, SLC12A3, CACNA1C, PKLR, RHOA, SGSM3, CCDC81, COL9A1, MTOR, MED9, CDK5R1, RIN1, HDX, LEPR, HCRTR2, SLC6A9, NPR1, LRRC4C, LPL, TERT, ADRB1, EGFR, GPRASP1, RPS6KA5, ACHE, PPP1R3B, LIN52, MTRF1L, SLC2A2, HTR1B, AHR, ASB1, CHD2, NPSR1, SCN8A, SLC16A1, FBXO22, HELLS, VEGFC, GCKR, TMEM11, EGF, CBL, TAB2, HNRNPH1, NPPB, IFNB1, NR5A2, MYO15A, SUMO1, KITLG, SLC10A2, CXCR4, SSB, MTAP, FOXN3, AGT, TRPA1, RARRES2, SLC1A3, NME1, BCL2A1, HIF1AN, ERO1A, EPHB1, CAMK2A, KCNH4, IL2RA, HP, SELP, HTR3A, ADRA2B, NR3C2, ERI3, FAM185A, TPCN2, ATF2, ATP1A3, RBM14, TCTA, GRIA2, FGF21, PSME4, ABHD5, NR1I3, CHKA, CYP51A1, RARA, NOS2, TXNIP, IFNA1, FOXP3, TRRAP, EPHB2, PIK3R2, ROCK2, SERPINF2, RXRA, PSMD12, MYOC, CRX, COL1A1, NDUFA9, KRT6A, SEM1, DRD2, PLCL1, CYB5R3, MAPK3, DUSP4, CACUL1, COP1, CYP11B1, LEMD3, ABAT, PROKR2, PLCB4, ZNF704, BTNL2, FBXO5, IL1B, CLTC, DROSHA, RAB1A, IL15, MAFK, PSMC3, SLK, RHBDD1, MRGPRX1, FBXO9, NUDT3, SUV39H2, NTRK1, PRND, LGR4, ADIPOR1, PARP1, LGALS4, KPNB1, PEMT, CSNK1E, NR0B2, TOR2A, FOXP1, ZIC2, ADA, HSD11B2, C1orf54, DDIT3, PAGE5, PHB2, PTEN, MPST, APOA4, RFT1, SIK1, CDKL5, EP300, CUL3, MYO9A, ASMT, ITGA2, AKT1, IGF1R, DDX5, CD63, PGR, ALDH2, CAMK2G, DMAP1, ZACN, PINX1, SCN1A, ZNF410, GSK3B, ATRIP, IGFBP2, KL, TFRC, PTPRS, C9orf72, PTPA, TUBB, NXPH1, INHBB, RPS6KB1, SNCA, RLN3, ELN, H3-3B, MTREX, PRRT2, SERPINA12, HRH2, MAPK8, IL1R1, SPRY2, SCP2, IL3, PPY, FXR1, LDLR, TNFRSF11A, ANGPTL2, PRKCA, NCOA1, STX1A, KCNC2, CHGA, ADAR, LCN1, ZNF207, KISS1, BRD4, DCAF8, TNF, NR1H4, HDAC3, CHML, ARNT, POLR2J3, CCT7, DOK5, PKP1, IGFBP1, BGLAP, IFNG

Column: Table3.xlsx-Supplementary_Table_3_List_of-gene
Genes (74): CDKN1B, RNASEL, CDKN2A, MAP2K7, CDKN1A, TOP1, ID4, MMP9, TXN, AKT1, G6PD, LIMK1, SP1, SERPINE1, ID1, FOS, MYLK, SIK1, MAPK14, SOCS1, AGT, AR, FXR1, SENP1, TRIM28, VEGFA, IL1A, SIRT6, MECP2, BLK, CXCL1, SFN, PROX1, FBXO31, BHLHE40, SNAI1, SIRT1, TERT, IFNG, ATM, PKM, LGALS3, CHEK1, RBX1, SOD1, NFE2L2, SREBF1, HDAC1, PRKCD, CSNK1A1, HSPA5, SIX1, CDK1, RAD21, PEBP1, EZH2, MYC, SRC, KL, IGFBP1, TXNIP, ITPK1, CEBPB, PML, TP53, CCND1, HRAS, IGFBP3, DHX9, GATA4, ETS1, NOX4, GAPDH, AKR1B1

Column: Table4.xlsx-Supplementary_Table_4_List_of-symbol; Table8.xlsx-Supplementary_Table_8_List_of-symbol; Table9.xlsx-Supplementary_Table_9_List_of-symbol; Table10.xlsx-Supplementary_Table_10_List_of-symbol
Genes (11): MMP9, ETS1, TXN, IL1A, CXCL1, TXNIP, FOS, NFE2L2, IGFBP3, AKR1B1, SIX1

Column: Table7.xlsx-Supplementary_Table_7_List_of-symbol
Genes (8): ETS1, TXNIP, IGFBP3, TXN, AKR1B1, CXCL1, NFE2L2, FOS
